Gene lists read by software from the paper's tables and supplementary files (Rummagene). Names were converted to human gene symbols, whatever the organism studied; row order is not kept.

Genes (37): AAR2, ADAM15, ALYREF, ARMC6, ARSA, BUB1B, CDC20, CRMP1, CRYZ, DIP2A, DTX2, ECT2, EFTUD2, FBXO6, FNDC3B, GPSM1, H2AC4, LARP7, MAD1L1, MAD2L1, MDC1, MIDEAS, MSH2, MTG1, PLSCR4, PPP2CA, RIOK1, S100A4, SEC24A, SELENBP1, SLC15A4, SNW1, TARDBP, TINAGL1, UBE2I, USP14, ZC3HC1
Column: mmc2.docx-0-Supplemental_Table_S1_Kaplan-Meier_results_of_overall_survival_and_disease-free_survival_of_38_candidates_among_124_cases_of_esophageal_cancer_patients

Genes (22): ALYREF, ARMC6, ARSA, CRYZ, DIP2A, EFTUD2, LARP7, MAD1L1, MAD2L1, MDC1, MSH2, MTG1, PLSCR4, RIOK1, S100A4, SELENBP1, SNW1, TARDBP, TINAGL1, UBE2I, USP14, ZC3HC1
Column: mmc2.docx-1-Supplemental_Table_S2_Correlation_analysis_of_124_cases_of_protein_in_table_1_with_TRIP13_Below_are_examples_of_some_of_these_proteins

Paper: PMC10808919
